Paper: PMC8889402
Source: Rummagene, which extracts columns of genes from supplementary tables. Genes are given as human symbols even where the study used another organism, and not in the table's order.

Column: 13024_2022_517_MOESM1_ESM.docx-1-gene
Caption: is located at chr19: 571,277-55,403,250 with an extra copy in late AD (Supplementary Table **S1**)  Additional file 1: Supplementary Table S1. The chr19 amplification region inferred in the Cluster 6 of late-pathology AD cases. Supplementary Table S2. Genes in the chr19 amplification region in the Cluster 6 of late pathology ADs
Genes (65): ACTN4, ADGRL1, AKAP8L, ANKRD24, APLP1, ARHGAP35, ATCAY, ATP1A3, BRD4, BSG, CA11, CACNA1A, CACNG8, CALM3, CELF5, CLIP3, CRLF1, CRTC1, EEF2, ELAVL3, FKBP8, FTL, GPX4, GRIK5, HAPLN4, HNRNPL, INSR, JUND, KDM4B, LMTK3, LRRC4B, LSM14A, MAP2K2, MAST1, MAST3, MBOAT7, MYO9B, NAPA, NFIC, NFIX, PALM, PIN1, PLD3, PPP2R1A, PTPRS, RAB3A, RPL13A, RPL28, RPS15, SH3GL1, SIPA1L3, SLC17A7, SLC8A2, SNRNP70, SPTBN4, SSBP4, SUGP2, TMEM59L, TNPO2, UBA52, UBE2M, UNC13A, YJEFN3, ZBTB7A, ZNF91
